Paper: PMC3184252
Source: Rummagene, which extracts columns of genes from supplementary tables. Genes are given as human symbols even where the study used another organism, and not in the table's order.

Column: v1.xml-Table_1-Unnamed_0
Genes (25): AKR1C3, AR, CYB5A, CYP11A1, DUSP5, FKBP5, HNF1A, HNF4A, HSD17B10, HSD17B3, HSD3B2, LDLR, LIPE, NKX3-1, NR0B1, POR, RDH5, SCAP, STAR, STARD3, STARD4, STARD5, TMPRSS2, UGT2B15, UGT2B17
